Gene lists read by software from the paper's tables and supplementary files (Rummagene). Names were converted to human gene symbols, whatever the organism studied; row order is not kept.

Genes (9): IL2RA, CD58, IL7R, CD6, CLEC16A, TYK2, IRF8, TNFRSF1A, CD226
Column: ddp542.nxml--Gene
Caption: from a large first-generation GWAS. Interestingly, in the original GWAS, the SNPs in KIF21B, TMEM**3**  MS susceptibility genes outside of the MHCCD58IL2RATMEM39AdCD6KIF21BdCLEC16AMMEL1eIL7RIRF8PRM1dTYK2TNFRSF1ACD226

Genes (10): RMI2, SMPDL3A, PRM1, HHAT, GMDS, EPHA4, TMEM39A, CACNA1S, KIF21B, PTPRM
Column: ddp542.nxml--Unnamed_5

Paper: PMC2816610
